Gene lists read by software from the paper's tables and supplementary files (Rummagene). Names were converted to human gene symbols, whatever the organism studied; row order is not kept.

Genes (340): MSMO1, S100A6, PGM2L1, SERPINF1, CTSC, PRKCD, GPNMB, BIRC6, GALNT10, IDH2, CSF1, CAMK2B, TMEM176A, SPRY4, NFIL3, NCF2, CEBPD, CYP7B1, WDFY3, DUSP4, NEU2, PER1, EFNA5, JUNB, SCARA3, SSTR2, RTN4R, SLC14A1, COBL, THBD, SLC47A1, CCBE1, DACH1, ITGA7, SPARC, ITPKB, A2M, RHOJ, MYO1F, SCN1A, MAST4, TMEM158, SLC15A2, OSM, DHCR24, TMEM86A, DOK1, IGFBP5, CTSL, CLVS1, CLU, CEP350, PLCB1, THY1, KDM7A, CTSH, PTPRC, GASK1B, KLK6, SETBP1, MSN, RXRG, CYP26B1, THBS4, CIT, TIMP1, BFSP2, CFAP45, C4B, SLC1A2, DOCK3, CUX2, GCNT2, GJB6, DBI, CRISPLD2, DRD2, SESN3, TH, BDNF, MGST1, AMIGO2, ITIH3, HSPB1, PTN, PIGG, MMP12, TANC1, EGR1, MUC1, FOSB, RGS4, LIN28B, MAFF, FAM184B, PRDX6, LGALS3, NFIC, PIKFYVE, GPAT2, OPLAH, SNTG2, GRN, PRKG1, ETV6, STARD8, CDC42BPA, C1QC, CEBPA, UNC45B, HAPLN1, CACNG5, ARHGAP5, PEX5L, CST7, ATP2C2, ID3, ARPC1B, RIN2, GUSB, TYROBP, DAGLA, ADRB1, PADI2, IFIT3, ALDH1A1, CRYM, OSBPL3, APOD, FYN, CPE, MEF2C, CDK12, IER2, CXCL13, ATP1B2, KRT2, NECAB2, CHL1, PLAUR, CHI3L1, SOAT1, FOS, TRIB1, HSPA2, CCL4, SORL1, NAGLU, RAB31, C1QB, PCP4, YTHDC2, FZD4, CCND1, NEFL, TNFRSF1A, PRKAA2, SIK1, MYO1B, GALNT6, TMEM176B, SYNJ2, TRERF1, FAT4, IRF5, CACNA1E, TSPAN18, KCNH1, PNPLA2, GGT5, STARD4, KDR, ABCA1, NR4A1, HGF, PPARG, ITGAX, PLEC, GABRD, SCRG1, RPH3A, PMCH, JUN, S100A1, DHRS1, HMGCR, SLC18A2, SAP30, ST14, VAMP1, DCXR, CD68, SYN2, PTCHD1, CALB2, PRRX2, PLPP4, NFATC2, PDLIM4, BCL3, PROS1, TLR7, FKBP5, VIM, ARC, PER2, PMP22, FLNC, ITPR1, PLAT, PLCE1, STAT1, RHOC, DIRAS2, APLN, NPC2, C3, R3HDM1, AQP4, THBS2, MDM4, ID1, EPHB2, HSPB8, CD53, FKBP10, S100A4, LZTS1, ASPG, S100A13, CALM3, ATP6V1A, ISG15, LAG3, TNFAIP2, RENBP, NEDD9, THBS1, COL6A3, LTBR, PRRC2C, TUBB6, FXYD1, FOXP2, HSPB6, PTGS2, CAPG, HLA-C, TMF1, C1QA, CPNE9, RIDA, KLF4, LRRC7, DSP, ADA, GPX3, SRGAP1, FAM78B, MAN2B1, TLR2, GPT2, LRIG1, GADD45G, USP53, DDC, ITGA9, SDC4, BMPR1B, TGFB1, GFAP, SATB2, TSC22D4, CLEC7A, DCN, ZFPM1, SYNE2, PCSK1, IL4I1, BTAF1, SOX9, AGT, RIMS2, TREM2, HS3ST2, CD14, HECW1, CST3, CTSZ, CYBA, CCL5, SPP1, DIO2, ATP6V0E1, CRLF1, ATM, CNN3, PHYHD1, VCL, FOSL2, OSMR, KCNT2, FAS, C3AR1, SOCS3, RARB, CMBL, ADAM12, CD9, IGF1, IGFBPL1, MPEG1, LAMP2, APOE, EGR2, LRRK2, SEPTIN5, FMN1, HJURP, ADAMTS2, ZC3H12C, GPR26, CD84, ITM2C, MED13, MYO3B, CTSD, EGR4, SULT1A1, EPB41L2, CREG1, AKAP10, DDIT4L, CHAT, VEGFA, ANXA3, ENTPD3, PCMT1, ITGB2, HEXB
Column: pnas.1803521116.sd01.xls-Dataset_S1-Gene_a

Paper: PMC6765247
